Gene lists read by software from the paper's tables and supplementary files (Rummagene). Names were converted to human gene symbols, whatever the organism studied; row order is not kept.

Genes (6): CD34, CCL2, FAP, PECAM1, VEGFA, CD163
Column: CAS-9999-0-s001.pdf-1-Antibody

Paper: PMC13655322
